Paper: PMC3948475
Gene lists read by software from the paper's tables and supplementary files (Rummagene). Names were converted to human gene symbols, whatever the organism studied; row order is not kept.

Column: AD2014-305436.nxml--Gene
Caption: B- and T-cell function and signaling pathways had the greatest number of associated variants (**Table 2**)  Replicated genes and five immune-related pathways. Cells marked with an X represent presence of SNPs associated with SLE in those genes in either cohort. *marks genes present in the pathwayATG5BANK1BLKCD44ETS1HLA-DR2HLA-DR3ICAMsIFIH1IKZF1IL10IL21IRF7IRF8ITGAMLYNNCF2PHRF1PRDM1RASGRP3SLC15A4STAT4TNFAIP3TNFSF4TNIP1TYK2UBE2L3Total
Genes (17): TNFAIP3 STAT4 IRF7 SLC15A4 BLK TYK2 TNIP1 ETS1 IL21R BANK1 HLA-DRA LYN NCF2 UBE2L3 RASGRP3 IFIH1 ITGAM
